Paper: PMC7303665
Gene lists read by software from the paper's tables and supplementary files (Rummagene). Names were converted to human gene symbols, whatever the organism studied; row order is not kept.

Column: main.nxml--TF
Caption: 3Scover ranks the TFs by the probability of the TF being a safeguard TF (**Table 1**)  Safeguard TFs in Human Identified by 3Scover and Their Genomic FeaturesMYT1LTP63IKZF1RUNX1PTTG1GATA6SALL1MNX1SHOX2STAT1GLIS3HOXC6HOXC10GATA2ELF4ELK4HOXA13TCF21MAFFHNF4GSNAI2ESR1IRF1EMX2TWIST1NR2F2SOX10HIC2E2F7MEOX2
Genes (30): E2F7 ELF4 ELK4 EMX2 ESR1 GATA2 GATA6 GLIS3 HIC2 HNF4G HOXA13 HOXC10 HOXC6 IKZF1 IRF1 MAFF MEOX2 MNX1 MYT1L NR2F2 PTTG1 RUNX1 SALL1 SHOX2 SNAI2 SOX10 STAT1 TCF21 TP63 TWIST1
